Paper: PMC7579853
Gene lists read by software from the paper's tables and supplementary files (Rummagene). Names were converted to human gene symbols, whatever the organism studied; row order is not kept.

Column: 43032_2020_Article_356.nxml--Gene
Caption: and growth factors, and cytokines involved in the adhesion cascade following intraperitoneal surgery (Table **1**)  Genes most involved in intraperitoneal adhesion development and their respective proteins, gene locations, and functionHIF-1aRELAPTGS2TGFB1VEGF-ASERPINE-1MMP-1MMP-7MMP-9MMP-16Multiple genesIL-1RNIL6IL10AIL16Interferon-gamma
Genes (7): IL1RN, IL16, TGFB1, IL10, RELA, PTGS2, IL6
